Source: Rummagene, which extracts columns of genes from supplementary tables. Genes are given as human symbols even where the study used another organism, and not in the table's order.

Genes (9): ADA ADAR ADK DHFR ENTPD1 HPRT1 MTHFR NT5E PNP
Column: 13048_2022_Article_1022.nxml--Purine-metabolising_Enzyme
Caption: This review presents recent reports of major purine-metabolizing enzymes in purine synthetic pathways (Table **1**)  Summary of the main molecular features of purine-metabolizing enzymes associated with OCENTPD1NT5EADAExtracellular, lysosomeADARCytoplasm, NucleusNucleusAK4Cytoplasm, cytosol, Cell projection, cilium, flagellumIMPDH1Cytoplasm, Nucleus, cytosolPNPHPRT1DHFRMTHFR

Genes (10): ADA ADAR AK4 DHFR ENTPD1 HPRT1 IMPDH1 MTHFR NT5E PNP
Column: 13048_2022_Article_1022.nxml--Coding_Gene

Paper: PMC9375293
